Paper: PMC7511592
Source: Rummagene, which extracts columns of genes from supplementary tables. Genes are given as human symbols even where the study used another organism, and not in the table's order.

Column: Table_1.DOCX-0-Gene_name
Caption: differential ubiquitinated proteins (| Fold change| > 2, p < 0.05) were listed in **Supplementary Table 1**  Click here for additional data file
Genes (143): ACSL4 ACSL5 ACTN4 AGR2 ANXA5 AP1G2 APEH ARCN1 ARF1 ARF4 ARF6 ARL8B ATP9A ATR BMPR2 BRCA2 C2CD5 CALM3 CBLL1 CDK1 CENPC CFTR CPNE1 CPSF1 CSPG4 CTDP1 DAG1 DCAKD DDI2 DUOX2 EEF1A1 EIF3A EIF3C EIF3I ELF3 ELP3 ENPP3 ERBB3 ERN2 ESYT1 FAS FAT1 FLNA FLOT2 FRK GALK1 GIT2 HNRNPF HNRNPM HPS6 ICAM1 IFI27 IST1 ITCH ITGAM JAG1 KCNQ1 KMT2D KNL1 LMNB1 MCM4 MED12 MKRN2 MORC3 MRTO4 MUC1 MXRA8 MYH11 MYH9 N4BP1 NAA50 NFXL1 NLRC5 NME1 NONO NOX1 NUP93 NUP98 OCRL OSMR PARP4 PARP9 PATJ PCM1 PCNA PEBP1 PHF2 PLEK2 PML POF1B POLR2A POMC PPIH PRKDC PSMD4 PTK7 PYGB PYGL RAC1 RAD18 RBMX RDH11 RFC4 RIGI RNF25 RRM1 S100P SAP18 SDC4 SETX SHC1 SPAG1 SPART STIP1 STX10 TACC1 TANK TBCD TEP1 THOC2 TJP2 TKT TLE5 TNPO1 TOM1 TPR TSC2 TUBGCP6 UBA1 UBA3 UBC UBE2N UBE4A UBFD1 VAT1 VDAC1 VPS39 WDR1 WIZ WNK4 XPO7 ZMYM3 ZNG1B
